Paper: PMC7691534 (part 1 of 2)
Gene lists read by software from the paper's tables and supplementary files (Rummagene). Names were converted to human gene symbols, whatever the organism studied; row order is not kept.

Column: fgene-11-577152.nxml--Unnamed_0
Caption: for rapid assessment of the ACMG categories were used to produce the data comprising **Table 3**  Mastermind contains more disease-causing variants than ClinVarGeneTP63PHEXBBS9ALMS1IFT172ATP7BNTRK2THRBEDABBS2GBACEP290NECTIN1IKBKGMKKSTARDBPWDPCPPOMCCFIBDNFCFHC3LEPRPCSK1LRRK2MC4RMC3RTotal
Genes (75): ABCC6 ABCC8 AGA ALPL AMPD1 ANO10 ANO5 AP5Z1 APC ASL ATM ATP7B BMPR1A BRCA1 BRCA2 CAPN3 CCM2 CDK4 CHRNA4 COL4A4 COX4I2 DMD EXT2 FAH FANCA FANCC FBN1 FCN3 FIG4 FREM2 FTO GCDH HBB HMBS HNF1B HNRNPU HOGA1 KCNE1 KCNH2 KCNQ1 LDB3 LDLR LIPT1 LRRK2 MCCC1 MLH1 MMACHC MMP21 MSH2 MSH6 MUTYH MYBPC3 MYH7 MYO7A MYPN OCA2 PAH PALB2 PMS2 PRODH PTCH1 PTEN RAD50 SETX SHOX SLURP1 SMPD1 SOS1 SURF1 TMC1 TMPRSS3 TP53 TSC2 TTR WNK4

Column: fgene-11-577152.nxml--Unnamed_1
Genes (27): ALMS1 ATP7B BBS2 BBS9 BDNF C3 CEP290 CFH CFI EDA GBA1 IFT172 IKBKG LEPR LRRK2 MC3R MC4R MKKS NECTIN1 NTRK2 PCSK1 PHEX POMC TARDBP THRB TP63 WDPCP

Column: Data_Sheet_1.xlsx-S_Table_1-SUM
Caption: and all supporting information (including functional and clinical key terms) as detailed in the **Supplementary Material**  Click here for additional data file
Genes (1676): A1CF ABCB11 ABCC3 ABI1 ABL1 ABL2 ABLIM1 ABRAXAS1 ACACA ACE ACER1 ACKR3 ACSBG1 ACSL3 ACSL6 ACVR1 ACVR1B ACVR1C ACVR2A ADAMTS20 ADAR ADARB1 ADD3 ADGRA2 ADGRB3 ADGRG7 ADGRL3 ADM AFDN AFF1 AFF2 AFF3 AFF4 AGO1 AGO2 AGO3 AGO4 AGR3 AHCYL1 AHI1 AHR AHRR AICDA AIP AJUBA AK2 AK5 AKAP12 AKAP6 AKAP9 AKR1C3 AKT1 AKT2 AKT3 ALDH1A1 ALDH2 ALDOC ALK AMER1 AMH ANGPT1 ANKRD26 ANKRD28 ANLN APC APH1A APLP2 APOBEC1 APOBEC2 APOBEC3A APOBEC3C APOBEC3D APOBEC3F APOBEC3G APOBEC4 APOD AR ARAF ARFRP1 ARHGAP20 ARHGAP26 ARHGAP35 ARHGEF12 ARHGEF7 ARID1A ARID1B ARID2 ARID5B ARIH2 ARNT ARRDC4 ASH1L ASMTL ASPH ASPSCR1 ASTN2 ASXL1 ATF1 ATF3 ATG13 ATG5 ATIC ATL1 ATM ATN1 ATP10B ATP1B4 ATP8A2 ATR ATRNL1 ATRX AURKA AURKB AURKC AUTS2 AXIN1 AXIN2 AXL B2M B4GALT3 BACH1 BACH2 BAG4 BAIAP2L1 BAP1 BARD1 BAX BAZ2A BCAS3 BCAS4 BCL10 BCL11A BCL11B BCL2 BCL2A1 BCL2L1 BCL2L2 BCL3 BCL6 BCL7A BCL9 BCOR BCORL1 BCR BDNF BHLHE22 BICC1 BID BIN1 BIRC2 BIRC3 BIRC5 BIRC6 BKGD BLM BLNK BMP4 BMPR1A BRAF BRCA1 BRCA2 BRD1 BRD3 BRD4 BRIP1 BRSK1 BRWD3 BTBD18 BTG1 BTG2 BTK BTLA BUB1B C2CD2L CACNA1F CACNA1G CACNA2D3 CAD CALR CAMK2A CAMK2B CAMK2G CAMTA1 CANT1 CAPRIN1 CAPZB CARD11 CARM1 CARMIL2 CARS1 CASP3 CASP7 CASP8 CASR CAV1 CBFA2T3 CBFB CBL CBLB CBLC CCAR2 CCDC28A CCDC6 CCDC88C CCK CCL2 CCN6 CCNA2 CCNB1IP1 CCNB3 CCND1 CCND2 CCND3 CCNE1 CCNG1 CCR2 CCT6B CD19 CD22 CD274 CD28 CD36 CD44 CD58 CD70 CD74 CD79A CD79B CD8A CDC14A CDC14B CDC25A CDC25C CDC42 CDC50A CDC73 CDH1 CDH11 CDH2 CDH20 CDH5 CDK1 CDK12 CDK2 CDK4 CDK5RAP2 CDK6 CDK7 CDK8 CDK9 CDKL5 CDKN1A CDKN1B CDKN1C CDKN2A CDKN2B CDKN2C CDKN2D CDX1 CDX2 CEBPA CEBPB CEBPD CEBPE CENPF CENPU CEP170B CEP43 CEP57 CEP85L CFAP68 CHCHD7 CHD2 CHD4 CHD6 CHEK1 CHEK2 CHIC2 CHL1 CHMP2B CHN1 CHST11 CHUK CIC CIITA CILK1 CIMIP2A CIP2A CIRBP CIT CKB CKS1B CLP1 CLTA CLTC CLTCL1 CMKLR1 CMPK1 CNBP CNOT2 CNTN1 CNTRL COG5 COL11A1 COL18A1 COL1A1 COL1A2 COL3A1 COL6A3 COL7A1 COL9A3 COMMD1 COX6C CPNE1 CPS1 CPSF6 CRADD CRBN CREB1 CREB3L1 CREB3L2 CREBBP CRKL CRLF2 CRTC1 CRTC3 CSF1 CSF1R CSF3 CSF3R CSMD3 CSNK1G2 CSNK2A1 CTC1 CTCF CTDSP2 CTLA4 CTNNA1 CTNNB1 CTNND2 CTRB1 CTSA CUL3 CUX1 CXCL8 CXCR4 CXXC4 CYFIP2 CYLD CYP1B1 CYP2C19 CYP2D6 DAB2IP DACH1 DACH2 DALRD3 DAXX DCC DCLK2 DCN DDB2 DDIT3 DDIT4 DDR2 DDX10 DDX11 DDX20 DDX39B DDX3X DDX41 DDX5 DDX6 DEK DGKB DGKI DGKZ DICER1 DIRAS3 DIS3L2 DKC1 DKK1 DKK2 DKK4 DLEC1 DLL1 DLL3 DLL4 DMRT1 DMRTA2 DNAJB1 DNM1 DNM2 DNM3 DNMT1 DNMT3A DNMT3B DOCK1 DOCK8 DOT1L DPM1 DPYD DRC9 DROSHA DSPP DST DTX1 DTX4 DUSP2 DUSP22 DUSP26 DUSP9 DUX4 E2F1 EBF1 ECT2L EDIL3 EDNRB EED EEFSEC EGF EGFR EGLN1 EGR1 EGR2 EGR3 EGR4 EHMT2 EIF4A2 EIF4E ELAC2 ELANE ELF3 ELF4 ELK4 ELL ELN ELOVL2 ELP2 EML1 EML4 EMSY ENPP2 EP300 EP400 EPC1 EPCAM EPHA10 EPHA2 EPHA3 EPHA5 EPHA7 EPHB1 EPHB4 EPHB6 EPO EPOR EPPK1 EPS15 ERBB2 ERBB3 ERBB4 ERC1 ERCC1 ERCC2 ERCC3 ERCC4 ERCC5 ERCC6 ERG ERLIN2 ESR1 ETS1 ETS2 ETV1 ETV4 ETV5 ETV6 EWSR1 EXO1 EXOSC6 EXT1 EXT2 EYA1 EYA2 EZH1 EZH2 EZR FAF1 FAH FAN1 FANCA FANCB FANCC FANCD2 FANCE FANCF FANCG FANCI FANCL FANCM FAS FASLG FAT1 FAT4 FBN2 FBXO11 FBXO31 FBXO4 FBXW7 FCGBP FCGR2B FCRL4 FEN1 FER1L5 FES FEV FGF1 FGF10 FGF13 FGF14 FGF18 FGF19 FGF2 FGF23 FGF3 FGF4 FGF6 FGF8 FGF9 FGFR1 FGFR1OP2 FGFR2 FGFR3 FGFR4 FH FHIT FHL2 FIP1L1 FLCN FLI1 FLNA FLNC FLT1 FLT3 FLT3LG FLT4 FLYWCH1 FN1 FNBP1 FOS FOSB FOSL1 FOXA1 FOXA2 FOXL2 FOXO1 FOXO3 FOXO4 FOXP1 FOXP4 FRK FRMPD4 FRS2 FRYL FSTL3 FUBP1 FUS FUT1 FZD10 FZD2 FZD3 FZD6 FZD7 FZD8 FZR1 G6PC3 G6PD GAB1 GABRA6 GABRG2 GADD45B GALNT12 GANAB GAS1 GAS7 GATA1 GATA2 GATA3 GATA4 GATA6 GBA1 GBP2 GDF6 GDNF GFAP GHR GID4 GIT2 GJB2 GLI1 GLI2 GLI3 GMPS GNA11 GNA12 GNA13 GNAI1 GNAQ GNAS GNG4 GOLGA5 GOPC GOSR1 GOT1 GPC3 GPHN GPR32 GPR34 GPRIN2 GRB10 GRB2 GREM1 GRHPR GRID1 GRIN2A GRIN2B GRM1 GRM3 GRM8 GSK3B GSN GSTT1 GTF2I GTSE1 GUCY1A2 H1-2 H1-3 H1-4 H2AC11 H2AC16 H2AC17 H2AC6 H2AX H2BC11 H2BC12 H2BC17 H2BC5 H3-3A H3-5 H3C2 H4C9 HABP2 HAS2 HAUS5 HAX1 HCAR1 HCFC1R1 HDAC1 HDAC2 HDAC3 HDAC4 HDAC5 HDAC6 HDAC7 HECW1 HEPH HERPUD1 HES1 HES5 HEY1 HEY2 HFE HGF HHEX HIF1A HIP1 HIPK1 HIPK2 HLA-A HLF HMBS HMCN1 HMGA1 HMGA2 HMGB1 HNF1A HNF1B HNRNPA2B1 HOOK3 HOXA10 HOXA11 HOXA13 HOXA3 HOXA9 HOXB13 HOXC11 HOXC13 HOXD11 HOXD13 HOXD9 HRAS HSBP1 HSD3B1 HSF1 HSF2 HSF4 HSP90AA1 HSP90AB1 HSPA1A HSPA2 HSPA4 HSPA5 HSPH1 HTRA1 HUWE1 IBSP ICAM1 ID1 ID2 ID3 ID4 IDH1 IDH2 IDO1 IDO2 IFNG IFRD1 IGF1 IGF1R IGF2 IGF2R IGFBP2 IGFBP3 IKBKB IKBKE IKZF1 IKZF2 IKZF3 IL12RB2 IL13 IL13RA2 IL15 IL1B IL1R1 IL1RAP IL2 IL21R IL2RA IL3 IL6 IL6ST IL7R ING4 INHBA INO80C INPP4A INPP4B INPP5A INPP5D IRAG2 IRF1 IRF2 IRF2BP2 IRF4 IRF8 IRS1 IRS2 IRS4 ITGA10 ITGA5 ITGA7 ITGA8 ITGA9 ITGAV ITGB2 ITGB3 ITK ITPKA ITPKB JAG2 JAK1 JAK2 JAK3 JARID2 JAZF1 JMJD1C JMJD6 JUN KALRN KANK1 KAT2B KAT6A KAT6B KCNB1 KCNQ2 KDM1A KDM1B KDM2A KDM2B KDM3A KDM3B KDM4A KDM4B KDM4C KDM4D KDM5A KDM5B KDM5C KDM6A KDM6B KDR KDSR KEAP1 KEL KIAA0232 KIAA1549 KIF1B KIF5B KIT KITLG KLF4 KLF6 KLHL6 KLK2 KLK7 KMT2A KMT2B KMT2C KMT2D KNL1 KPNB1 KRAS KSR1 KTN1 LAMA1 LAMA5 LAMP1 LAMP2 LASP1 LATS1 LATS2 LCK LCP1 LEF1 LEFTY2 LFNG LGALS3 LGR5 LHFPL6 LHX2 LHX4 LIFR LINGO2 LLGL2 LMBRD1 LMO1 LMO2 LMO7 LNP1 LOX LPAR1 LPP LPXN LRFN4 LRIG3 LRP1B LRP5 LRPPRC LRRC37B LRRC59 LRRC7 LRRK2 LTBP1 LTF LTK LYL1 LYN LYSMD3 LZTR1 MACROD1 MAD2L1 MADD MAF MAFB MAGEA1 MAGED1 MAGEE1 MAGI1 MAGI2 MALT1 MAML1 MAML2 MAP2 MAP2K1 MAP2K2 MAP2K3 MAP2K4 MAP2K5 MAP2K6 MAP2K7 MAP3K1 MAP3K14 MAP3K6 MAP3K7 MAP4K3 MAPK1 MAPK3 MAPK8 MAPK8IP1 MAPK8IP2 MAPK9 MAPRE1 MARK1 MARK4 MATK MAX MB21D2 MBD1 MBNL1 MBTD1 MC1R MCL1 MDC1 MDH1 MDM2 MDM4 MEAF6 MECOM MED12 MED23 MEF2B MEF2C MEF2D MELK MEN1 MET METTL18 MFNG MGMT MIB1 MIPOL1 MITF MKI67 MLF1 MLH1 MLH3 MLLT1 MLLT10 MLLT11 MLLT3 MLLT6 MMP2 MMP7 MMP9 MN1 MNAT1 MNX1 MPL MRE11 MRTFA MRTFB MSH2 MSH3 MSH6 MSI2 MSN MST1 MTAP MTCP1 MTOR MTR MTRR MTUS2 MUC1 MUC16 MUC17 MUC4 MUC5B MUTYH MYB MYBL1 MYC MYCL MYCN MYD88 MYH11 MYH9 MYO18A MYO1F MYOD1 MYT1L NAB2 NACA NAPA NAV3 NBN NBR1 NCAM1 NCKIPSD NCOA1 NCOA2 NCOA3 NCOA4 NCOR1 NCOR2 NCSTN NDC80 NDE1 NDRG1 NDUFAF1 NEDD4 NEK10 NEURL1 NF1 NF2 NFATC1 NFATC2 NFE2L2 NFE2L3 NFIB NFKB1 NFKB2 NFKBIA NGF NGFR NHP2 NIN NIPBL NKAIN4 NKX2-1 NKX2-5 NLRP1 NOD1 NODAL NONO NOP10 NOS3 NOTCH1 NOTCH2 NOTCH3 NOTCH4 NPM1 NPM2 NR3C1 NR4A3 NR6A1 NRAS NSD1 NSD2 NSD3 NSUN2 NT5C2 NTF3 NTF4 NTHL1 NTRK1 NTRK2 NTRK3 NUMA1 NUP107 NUP214 NUP93 NUP98 NUTM1 NUTM2A NUTM2B OFD1 OGA OLIG1 OLIG2 OLR1 OMD P2RY8 PAFAH1B2 PAG1 PAK1 PAK3 PAK5 PAK6 PALB2 PALLD PAPPA PARP1 PASK PATZ1 PAX3 PAX5 PAX7 PAX8 PBRM1 PBX1 PC PCBP1 PCLO PCM1 PCNA PCSK7 PDCD1 PDCD11 PDCD1LG2 PDE4DIP PDGFA PDGFB PDGFD PDGFRA PDGFRB PDK1 PEG3 PER1 PFDN5 PGAP3 PGR PHB1 PHF1 PHF23 PHF6 PHOX2B PI4KA PICALM PIK3C2B PIK3CA PIK3CB PIK3CD PIK3CG PIK3R1 PIK3R2 PIM1 PIMREG PIP4K2C PIWIL1 PKHD1 PKM PLA2G2A PLA2G5 PLAG1 PLAT PLAU PLCB1 PLCB4 PLCG1 PLCG2 PLEKHG5 PLEKHM2 PLK1 PLPP3 PML PMS1 PMS2 POFUT1 POLB POLD1 POLD4 POLE POLH POLI POLQ POLR2H POM121 POMGNT1 POSTN POT1 POU2AF1 POU5F1 PPARG PPARGC1A PPEF1 PPFIA2 PPFIBP1 PPM1D PPP1CB PPP1R13B PPP1R13L PPP2CB PPP2R1A PPP2R1B PPP2R2B PPP3CA PPP3CB PPP3CC PPP3R1 PPP3R2 PPP4C PPP6C PRCC PRDM1 PRDM14 PRDM16 PRDM2 PRDM7 PRDM9 PREX2 PRF1 PRG2 PRICKLE1 PRKAA1 PRKAA2 PRKACA PRKACG PRKAR1A PRKCA PRKCB PRKCD PRKCG PRKCI PRKDC PRKG2 PRKN PRMT1 PRMT2 PRMT3 PRMT5 PRMT6 PRMT8 PROM1 PRRX1 PRRX2 PRSS1 PRSS8 PRX PSD3 PSEN1 PSIP1 PSMD2 PTBP1 PTCH1 PTCH2 PTCRA PTEN PTGS2 PTK2 PTK2B PTK7 PTPA PTPN11 PTPN2 PTPN6 PTPRA PTPRD PTPRK PTPRO PTPRR PTPRT PTTG1 QKI RABEP1 RAC1 RAC2 RAC3 RAD21 RAD50 RAD51 RAD51B RAD51C RAD51D RAD52 RAD54B RAD54L RAD54L2 RAF1 RALGDS RANBP17 RANBP2 RAP1GDS1 RARA RASA1 RASA2 RASA3 RASAL1 RASGEF1A RASGRF1 RASGRF2 RASGRP1 RB1 RBM10 RBM15 RBM6 RCHY1 RCOR1 RCSD1 RECQL RECQL4 REEP3 REL RELA RELN RERG REST RET RGS7 RHBDF2 RHOA RHOD RHOH RICTOR RIT1 RMI2 RNASEL RNF2 RNF213 RNF43 ROBO1 ROBO2 ROR2 ROS1 RPA3 RPGR RPL22 RPL5 RPN1 RPN2 RPS21 RPS6KA1 RPS6KA2 RPS6KA3 RPTOR RRAS RREB1 RRM1 RRM2B RTEL1 RTL8B RTN3 RUNX1 RUNX1T1 RUNX2 RYR3 S1PR2 SAAL1 SAMD9 SAMD9L SARNP SBDS SCG5 SCGB1C1 SCN8A SDC4 SDHA SDHAF2 SDHB SDHC SDHD SEC31A SEPTIN5 SEPTIN6 SEPTIN9 SERP2 SERPINA1 SERPINE1 SERPINF1 SET SETBP1 SETD2 SETD7 SF3B1 SFPQ SFRP2 SFRP4 SGK1 SGPP2 SH2D1A SH2D5 SH3BP1 SH3D19 SH3GL1 SH3GL2 SHC1 SHC2 SHOC2 SHTN1 SIK3 SIN3A SIRT1 SKP2 SLC1A2 SLC25A13 SLC34A2 SLC38A3 SLC45A3 SLC66A1 SLC66A3 SLC7A5 SLC7A8 SLCO1B3 SLIT2 SLX4 SMAD2 SMAD3 SMAD4 SMAD6 SMAP1 SMARCA1 SMARCA4 SMARCA5 SMARCB1 SMARCE1 SMC1A SMC3 SMO SMUG1 SMYD3 SNAPC3 SNCAIP SNCG SNW1 SNX29 SNX9 SOCS1 SOCS2 SOCS3 SOD2 SORBS2 SORT1 SOS1 SOS2 SOX10 SOX11 SOX2 SOX9 SP1 SP3 SPECC1 SPEN SPOP SPP1 SPRED1 SPRY2 SPRY4 SPTA1 SPTAN1 SPTBN1 SQSTM1 SRC SRF SRGAP3 SRP72 SRRM3 SRSF2 SRSF3 SRY SS18 SS18L1 SSBP2 SSX1 SSX2 SSX4 ST6GAL1 STAG2 STAT1 STAT3 STAT4 STAT5A STAT5B STAT6 STIL STK11 STK3 STK36 STRN STX5 STYK1 SUFU SUGP2 SULF1 SUV39H2 SUZ12 SYK SYNE1 SYP TACC1 TACC2 TACC3 TAF1 TAF15 TAF1L TAFA2 TAFA5 TAL1 TAL2 TAOK1 TARBP2 TBL1XR1 TBP TBX15 TBX22 TBX3 TCEA1 TCF12 TCF3 TCF7L1 TCF7L2 TCL1A TCTA TEAD1 TEAD2 TEAD3 TEAD4 TEC TENM1 TENT5C TERF1 TERF2 TERT TET1 TET2 TFAP2A TFDP1 TFE3 TFEB TFG TFPT TFRC TGFB2 TGFB3 TGFBI TGFBR1 TGFBR2 TGFBR3 TGM7 THADA THBS1 THRAP3 TIAM1 TIMP3 TINF2 TIRAP TLE6 TLL2 TLR4 TLX1 TLX3 TMEM127 TMEM230 TMEM82 TMPRSS2 TMT1B TNC TNF TNFAIP3 TNFRSF10B TNFRSF10D TNFRSF11A TNFRSF14 TNFRSF17 TNFRSF6B TNK2 TOP1 TOP2A TOP2B TP53 TP53BP1 TP63 TP73 TPD52L2 TPM3 TPM4 TPO TPR TRAF2 TRAF3 TRAF5 TRAF7 TRHDE TRIM24 TRIM27 TRIM33 TRIM37 TRIP11 TRPS1 TRRAP TSC1 TSC2 TSHR TTC5 TTK TTL TTN TUSC3 TYK2 TYMS TYR U2AF1 U2AF2 UBC UBE2B UBE2C UBR5 UFC1 UFM1 UGT1A1 UROD USH2A USP16 USP42 USP5 USP6 USP7 USP9X UTP4 VCAM1 VEGFA VEGFC VEGFD VGLL3 VHL VTI1A WAS WASF2 WDCP WDFY3 WDR1 WDR18 WDR70 WDR90 WEE1 WIF1 WNT10A WNT10B WNT11 WNT16 WNT2B WNT3 WNT4 WNT5B WNT6 WNT7A WNT7B WNT8B WRAP53 WRN WSB1 WT1 WWOX WWTR1 XBP1 XIAP XKR3 XPA XPC XPO1 XRCC1 XRCC2 XRCC3 XRCC6 YAP1 YES1 YPEL5 YTHDF2 YWHAE YY1AP1 ZBTB16 ZBTB2 ZC3H7A ZC3H7B ZFP36L1 ZFP64 ZFPM2 ZFTA ZFYVE19 ZIC2 ZMIZ1 ZMYM2 ZMYM3 ZMYND11 ZMYND19 ZNF2 ZNF207 ZNF217 ZNF24 ZNF331 ZNF384 ZNF444 ZNF521 ZNF585B ZNF687 ZNF703 ZRSR2

Column: Data_Sheet_1.xlsx-S_Table_4A-SUM
Caption: and all supporting information (including functional and clinical key terms) as detailed in the **Supplementary Material**  Click here for additional data file
Genes (134): AIP ALK APC ATM ATR AXIN2 BAP1 BARD1 BLM BMPR1A BRCA1 BRCA2 BRIP1 BUB1B CASR CDC73 CDH1 CDK4 CDKN1B CDKN1C CDKN2A CEBPA CHEK2 CTC1 CYLD DDB2 DICER1 DIS3L2 DKC1 EGLN1 ELAC2 EPCAM ERCC1 ERCC2 ERCC3 ERCC4 ERCC5 EXT1 EXT2 EZH2 FAN1 FANCA FANCB FANCC FANCD2 FANCE FANCF FANCG FANCI FANCL FANCM FH FLCN GALNT12 GATA2 GPC3 GREM1 HNF1A HNF1B HOXB13 HRAS KIF1B KIT LZTR1 MAX MC1R MEN1 MET MITF MLH1 MLH3 MRE11 MSH2 MSH6 MUTYH NBN NF1 NF2 NHP2 NOP10 NTHL1 NTRK1 PALB2 PALLD PDGFRA PHOX2B PMS1 PMS2 POLD1 POLE POLH POT1 PRKAR1A PRSS1 PTCH1 PTCH2 PTEN RAD50 RAD51 RAD51C RAD51D RB1 RECQL RECQL4 RET RUNX1 SCG5 SDHA SDHAF2 SDHB SDHC SDHD SLX4 SMAD4 SMARCA4 SMARCB1 SMARCE1 STK11 SUFU TERT TINF2 TMEM127 TP53 TSC1 TSC2 TYR VHL WRAP53 WRN WT1 XPA XPC XRCC2 XRCC3

Column: Data_Sheet_1.xlsx-S_Table_4B-Number_of_Genes
Caption: and all supporting information (including functional and clinical key terms) as detailed in the **Supplementary Material**  Click here for additional data file
Genes (202): ABCB11 ABRAXAS1 AIP AKT1 ALK APC ARID5B ATM ATR AXIN2 BAP1 BARD1 BLM BMPR1A BRAF BRCA1 BRCA2 BRIP1 BUB1B CASR CBL CDC73 CDH1 CDK4 CDKN1B CDKN1C CDKN2A CEBPA CEBPE CFTR CHEK1 CHEK2 COL7A1 CPA1 CTC1 CTNNA1 CTRC CYLD DDB2 DDX41 DICER1 DIS3L2 DKC1 DOCK8 EGFR EGLN1 ELAC2 ELANE EPCAM ERBB2 ERCC1 ERCC2 ERCC3 ERCC4 ERCC5 ETV6 EXT1 EXT2 EZH2 FAH FAN1 FANCA FANCB FANCC FANCD2 FANCE FANCF FANCG FANCI FANCL FANCM FAS FH FLCN G6PC3 GALNT12 GATA2 GBA1 GEN1 GJB2 GPC3 GREM1 HABP2 HAX1 HFE HMBS HNF1A HNF1B HOXB13 HRAS IKZF1 ITK KIF1B KIT KLLN LZTR1 MAX MC1R MEN1 MET MITF MLH1 MLH3 MPL MRE11 MSH2 MSH3 MSH6 MTAP MUTYH MYH1 MYH10 MYH11 MYH13 MYH14 MYH15 MYH2 MYH3 MYH4 MYH6 MYH7 MYH8 MYH9 NBN NF1 NF2 NHP2 NOP10 NTHL1 NTRK1 PALB2 PALLD PAX5 PDGFRA PHOX2B PIK3CA PMS1 PMS2 POLD1 POLE POLH POT1 PPM1D PRKAR1A PRSS1 PTCH1 PTCH2 PTEN PTPN11 RAD50 RAD51 RAD51C RAD51D RB1 RECQL RECQL4 RET RHBDF2 RUNX1 SBDS SCG5 SDHA SDHAF2 SDHB SDHC SDHD SERPINA1 SH2D1A SLC25A13 SLC45A2 SLX4 SMAD4 SMARCA4 SMARCB1 SMARCE1 SOS1 SPINK1 SRY STAT3 STK11 SUFU TERT TGFBR1 TINF2 TMEM127 TP53 TP53BP1 TRIM37 TSC1 TSC2 TYR UROD VHL WAS WRAP53 WRN WT1 XPA XPC XRCC2 XRCC3 YAP1

Column: Data_Sheet_1.xlsx-S_Table_5-Description
Caption: and all supporting information (including functional and clinical key terms) as detailed in the **Supplementary Material**  Click here for additional data file
Genes (96): AIP ALK ATR AXIN2 BAP1 BLM BUB1B CASR CDC73 CDKN1B CDKN1C CEBPA CTC1 CYLD DDB2 DICER1 DIS3L2 DKC1 EGLN1 ELAC2 ERCC1 ERCC2 ERCC3 ERCC4 ERCC5 EXT1 EXT2 EZH2 FAN1 FANCA FANCB FANCC FANCD2 FANCE FANCF FANCG FANCI FANCL FANCM FH FLCN GALNT12 GATA2 GPC3 GREM1 HNF1A HNF1B HOXB13 HRAS KIF1B KIT LZTR1 MAX MC1R MLH3 NF2 NHP2 NOP10 NTHL1 NTRK1 PALLD PDGFRA PHOX2B PMS1 POLH POT1 PRKAR1A PRSS1 PTCH1 PTCH2 RAD51 RB1 RECQL RECQL4 RUNX1 SCG5 SDHA SDHAF2 SLX4 SMARCA4 SMARCB1 SMARCE1 SUFU TERT TINF2 TMEM127 TSC1 TSC2 TYR WRAP53 WRN WT1 XPA XPC XRCC2 XRCC3

Column: Data_Sheet_1.xlsx-S_Table_6-SUM
Caption: and all supporting information (including functional and clinical key terms) as detailed in the **Supplementary Material**  Click here for additional data file
Genes (953): ABCA3 ABCB1 ABCB7 ABCG5 ABCG8 ABI1 ABL1 ABL2 ABO ACSL6 ACTB ACTN1 ACVRL1 ADA ADAMTS13 ADGRA2 AFDN AFF1 AFF4 AK2 AKT1 AKT2 AKT3 ALAS2 ALK AMER1 AMN ANK1 ANKRD26 ANPEP ANXA5 AP3B1 APC APH1A AR ARAF ARFRP1 ARHGAP24 ARHGAP26 ARHGEF12 ARID1A ARID2 ARNT ASMTL ASXL1 ATF1 ATG5 ATIC ATM ATR ATRX AURKA AURKB AXIN1 AXL B2M B3GAT1 BAD BAK1 BAP1 BARD1 BAX BBC3 BCL10 BCL11A BCL11B BCL2 BCL2L1 BCL2L11 BCL2L2 BCL3 BCL6 BCL7A BCL9 BCOR BCORL1 BCR BID BIRC2 BIRC3 BIRC5 BLM BLNK BLOC1S3 BLOC1S6 BRAF BRCA1 BRCA2 BRD4 BRINP3 BRIP1 BRSK1 BTG1 BTG2 BTK BTLA C3 CAD CADM1 CALR CAMTA1 CARD11 CARS1 CASP1 CASP3 CASP8 CASP9 CAT CBFA2T3 CBFB CBL CCL17 CCL21 CCL5 CCN6 CCNB1 CCND1 CCND2 CCND3 CCNE1 CCR5 CCT6B CD14 CD177 CD19 CD2 CD200 CD22 CD24 CD27 CD274 CD276 CD33 CD34 CD36 CD38 CD4 CD40 CD44 CD5 CD53 CD55 CD58 CD59 CD68 CD69 CD7 CD70 CD74 CD79A CD79B CD80 CD83 CD8A CD9 CD99 CDAN1 CDC25C CDC50A CDC73 CDH1 CDK12 CDK2 CDK4 CDK6 CDK8 CDKN1A CDKN1B CDKN2A CDKN2B CDKN2C CDX2 CEACAM5 CEBPA CEBPD CEBPE CEBPG CEBPZ CEP43 CFLAR CHD1 CHD2 CHEK1 CHEK2 CHIC2 CHN1 CIC CIITA CILK1 CKS1B CLP1 CLTC CLTCL1 CNTF CNTRL COL1A1 CPM CPS1 CR2 CREB1 CREB3L1 CREB3L2 CREBBP CRKL CRLF2 CSF1 CSF1R CSF2 CSF2RA CSF3 CSF3R CTC1 CTCF CTLA4 CTNNA1 CTNNB1 CTSB CTSC CUBN CUX1 CXCL10 CXCL12 CXCL13 CXCL8 CXCR3 CXCR4 CYCS CYLD DAXX DDIT3 DDR2 DDX10 DDX3X DDX41 DDX6 DEK DHFR DKC1 DNASE1 DNER DNM2 DNMT3A DOT1L DPP4 DTNBP1 DTX1 DUSP2 DUSP22 DUSP9 E2F1 EBF1 ECT2L EED EGF EGFR EGLN1 EGR1 EIF4A1 EIF4A2 EIF4EBP1 ELANE ELF4 ELL ELN ELP2 EML4 EMSY ENO2 EP300 EPAS1 EPB42 EPCAM EPHA3 EPHA5 EPHA7 EPHA8 EPHB1 EPHB2 EPOR EPS15 ERBB2 ERBB3 ERBB4 ERCC4 ERG ERVW-1 ESR1 ETNK1 ETS1 ETV1 ETV4 ETV5 ETV6 EWSR1 EXOSC6 EZH2 F10 F11 F12 F13A1 F2 F5 F7 F8 F9 FADD FAF1 FANCA FANCB FANCC FANCD2 FANCE FANCF FANCG FANCI FANCL FANCM FAS FASLG FBXO11 FBXO31 FBXW7 FCER2 FCGR2B FCGR3A FCRL4 FEV FGA FGB FGF10 FGF14 FGF19 FGF2 FGF23 FGF3 FGF4 FGF6 FGFR1 FGFR2 FGFR3 FGFR4 FGG FHIT FLCN FLI1 FLNA FLT1 FLT3 FLT3LG FLT4 FLYWCH1 FN1 FNBP1 FOXL2 FOXO1 FOXO3 FOXO4 FOXP1 FOXP3 FRS2 FSTL3 FUS FUT4 G6PC3 G6PD GADD45B GAPDH GAS7 GATA1 GATA2 GATA3 GFER GGCX GID4 GLI1 GLIS2 GMPS GNA11 GNA12 GNA13 GNAQ GNAS GP1BA GP1BB GP9 GPHN GPI GPR143 GRIN2A GSK3B GSS GTSE1 GZMB H1-2 H1-3 H1-4 H2AC11 H2AC16 H2AC17 H2AC6 H2AX H2BC11 H2BC12 H2BC17 H3C2 HAX1 HBA1 HBA2 HBB HDAC1 HDAC4 HDAC7 HERPUD1 HEY1 HFE HGF HIP1 HLA-A HLA-B HLA-C HLF HMGA1 HMGA2 HNF1A HNRNPK HOXA11 HOXA13 HOXA3 HOXA9 HOXC11 HOXC13 HOXD11 HOXD13 HPRT1 HPS1 HPS3 HPS4 HPS5 HPS6 HRAS HSP90AA1 HSP90AB1 ICAM1 ID3 ID4 IDH1 IDH2 IFNGR2 IGF1 IGF1R IGH IGK IGL IKBKE IKBKG IKZF1 IKZF2 IKZF3 IL10 IL13 IL15 IL17A IL18 IL1B IL2 IL21R IL2RA IL2RG IL3 IL4 IL6 IL7 IL7R IL9 INHBA INPP4B INPP5D INS IRF1 IRF4 IRF8 IRS2 ITGA2 ITGA2B ITGB3 ITK JAGN1 JAK1 JAK2 JAK3 JARID2 JAZF1 JUN KAT6A KDM2B KDM4C KDM5A KDM5C KDM6A KDR KDSR KEAP1 KIF5B KIT KLF1 KLF2 KLHL6 KLRK1 KMT2A KMT2C KMT2D KRAS LASP1 LCK LCP1 LEF1 LIFR LMAN1 LMNA LMO1 LMO2 LPIN2 LPP LRP1B LRRK2 LTA LYL1 LYN LYST LYZ MAF MAFB MAGED1 MAGT1 MALT1 MAP2K1 MAP2K2 MAP2K4 MAP3K1 MAP3K14 MAP3K6 MAP3K7 MAPK1 MAPK14 MAPK3 MAPK8 MAPK9 MASTL MCL1 MDM2 MDM4 MECOM MED12 MEF2B MEF2C MEIS1 MEN1 MET MIB1 MITF MKI67 MLF1 MLH1 MLLT1 MLLT10 MLLT3 MLLT6 MME MMP2 MMP9 MN1 MNX1 MPL MPO MRE11 MRTFA MS4A1 MSH2 MSH3 MSH6 MSI2 MSN MT2A MTOR MTR MUC1 MUTYH MYB MYC MYCL MYCN MYD88 MYH11 MYH9 MYO18A MYO5A NACA NBEAL2 NBN NCOA2 NCOR2 NCSTN NDRG1 NES NF1 NF2 NFE2L2 NFKB1 NFKB2 NFKBIA NGFR NHP2 NIN NKX2-1 NME1 NOD1 NOL3 NOP10 NOS2 NOTCH1 NOTCH2 NPM1 NR3C1 NR3C2 NR4A1 NR4A3 NRAS NRP1 NSD1 NSD2 NSD3 NT5C2 NTRK1 NTRK2 NTRK3 NUMA1 NUP214 NUP93 NUP98 NUTM2A OCA2 OMD OSM P2RY12 P2RY8 PAFAH1B2 PAG1 PAK3 PALB2 PARP1 PASK PAX3 PAX5 PAX7 PBRM1 PBX1 PC PCBP1 PCLO PCM1 PCNA PCSK7 PCYT1A PDCD1 PDCD11 PDCD1LG2 PDE4DIP PDGFB PDGFRA PDGFRB PDHA1 PDHX PDK1 PER1 PGR PHF1 PHF6 PI3 PICALM PIK3CA PIK3CG PIK3R1 PIK3R2 PIM1 PKLR PLAG1 PLCG2 PML PMS2 POT1 POU2AF1 POU2F2 PPARA PPP1CB PPP2R1A PRDM1 PRDM16 PRDX2 PRF1 PRKAR1A PRKDC PRL PROC PROS1 PRPF40B PRRX1 PRSS8 PRTN3 PSIP1 PSMB9 PTCH1 PTEN PTGS2 PTK2B PTK7 PTPN11 PTPN2 PTPN6 PTPRC PTPRO PUS1 RAB27A RABEP1 RAD21 RAD50 RAD51 RAD51C RAF1 RAG1 RALGDS RAP1GDS1 RARA RASGEF1A RB1 RBM15 RBM8A RECQL4 REL RELN RET RHOA RHOH RICTOR RNF213 RNF43 ROS1 RPL10 RPL11 RPL15 RPL22 RPL35A RPL5 RPN1 RPS10 RPS17 RPS19 RPS24 RPS26 RPS29 RPS7 RPTOR RTEL1 RUNX1 RUNX1T1 RUNX2 S1PR2 SBDS SDC1 SDHA SDHB SDHC SDHD SEC23B SEC31A SELL SELPLG SEMA6A SEPTIN5 SEPTIN6 SEPTIN9 SERP2 SERPINA1 SERPINC1 SET SETBP1 SETD2 SF1 SF3A1 SF3B1 SFTPB SFTPC SGK1 SH2B3 SH2D1A SH3GL1 SLC19A2 SLC1A2 SLC45A2 SLC4A1 SLFN14 SLX4 SMAD2 SMAD4 SMARCA1 SMARCA4 SMARCB1 SMC1A SMC3 SMO SNX29 SOCS1 SOCS2 SOCS3 SOD1 SOX10 SOX2 SPEN SPN SPOP SPTA1 SPTB SRC SRSF2 SRSF3 SS18 SSX1 SSX2 SSX4 STAG2 STAT1 STAT3 STAT4 STAT5A STAT5B STAT6 STIL STK11 STS STX11 STXBP2 SUFU SUMO1 SUZ12 SYK TAF1 TAF15 TAL1 TAL2 TBL1XR1 TBP TBXA2R TCEAL1 TCF3 TCIRG1 TCL1A TEC TENT5C TERT TET1 TET2 TFE3 TFG TFPT TFRC TGFBR2 TGM2 THBD THBS1 THPO TIA1 TIMP1 TINF2 TIRAP TKT TLL2 TLR4 TLR9 TLX1 TLX3 TMPRSS2 TMPRSS6 TNF TNFAIP3 TNFRSF10B TNFRSF11A TNFRSF13B TNFRSF14 TNFRSF17 TNFRSF8 TNFRSF9 TNFSF10 TNFSF13B TNFSF8 TOP1 TP53 TP63 TPI1 TPM3 TPM4 TRAF2 TRAF3 TRAF5 TRAF6 TRG TRIM24 TRIP11 TSC1 TSC2 TSHR TTL TUBB1 TUSC3 TYK2 TYR TYRP1 U2AF1 U2AF2 UBA2 UNC13D USB1 USH2A USP6 USP7 USP9X VCAM1 VEGFA VHL VIM VKORC1 VWF WAS WDR90 WRAP53 WT1 XBP1 XIAP XPO1 XRCC1 XRCC2 YARS2 YPEL5 YY1AP1 ZAP70 ZBTB16 ZCCHC7 ZMYM2 ZMYM3 ZNF217 ZNF24 ZNF384 ZNF521 ZNF703 ZRSR2
